Paper: PMC7578558
Gene lists read by software from the paper's tables and supplementary files (Rummagene). Names were converted to human gene symbols, whatever the organism studied; row order is not kept.

Column: main.nxml--Gene
Caption: 19% with peripheral hypotonia. All single gene variations associated with hypotonia are reported in **Table 3**  Single gene disorders in hypotonic patientsIGHMBP2CC2D2AMYO7APCCAALS2PURASMPD1PLCB1LAMA2GAACOL6A2PLA2G6AMTADAT3AHI1LAMA1MTM1GALTCTRCFKRPPMM2ASAH1SURF1ECEL1FRRS1LUBTFPGAP1FBXL4ALMS1UNC80
Genes (30): ADAT3, AHI1, ALMS1, ALS2, AMT, ASAH1, CC2D2A, COL6A2, CTRC, ECEL1, FBXL4, FKRP, FRRS1L, GAA, GALT, IGHMBP2, LAMA1, LAMA2, MTM1, MYO7A, PCCA, PGAP1, PLA2G6, PLCB1, PMM2, PURA, SMPD1, SURF1, UBTF, UNC80
